Paper: PMC9904168
Gene lists read by software from the paper's tables and supplementary files (Rummagene). Names were converted to human gene symbols, whatever the organism studied; row order is not kept.

Column: main.nxml--Gene
Caption: Several disease genes were identified as a recurring diagnosis in three or more cases (**Table 2**)  Recurring Diagnoses: Genetic Conditions Seen Three or More TimesAHDC1SYNGAP1ATP1A3CHD7EP300FOXG1PMM2
Genes (7): AHDC1, ATP1A3, CHD7, EP300, FOXG1, PMM2, SYNGAP1

Column: mmc2.xlsx-Sheet1-Unnamed_3
Caption: Supplemental Table S2
Genes (126): ABCD1, ACADM, ACTB, ACTG2, ADAT3, AHDC1, ALDH18A1, ANK1, ANKRD11, AP4B1, ARID1B, ARID2, ASXL3, ATP1A3, AUTS2, B3GLCT, BBS10, BRAF, CACNA1C, CACNA1F, CCDC50, CDK13, CDKL5, CFTR, CHD4, CHD7, COL18A1, COL6A3, COL7A1, CREBBP, CTNNB1, CTNND1, CYP17A1, CYP2U1, DCAF17, DDX11, DDX3X, DNAAF1, DYNC1H1, ECHS1, EIF2AK4, EMC1, EP300, F8, FAM111A, FGD1, FOXG1, FOXL2, FOXP1, G6PD, GAA, GABRG2, GATAD2B, GJA8, GNAS, GNB1, GRIN1, GRIN2B, HIVEP2, HNF4A, IFT172, IL12RB1, IQSEC2, KANSL1, KAT6A, KAT6B, KCNK9, KCNN4, KDM6A, KMT2A, KMT2B, KMT2D, LRP6, MAF, MAGEL2, MECP2, MED13L, MMUT, MYO15A, NAA10, NEXMIF, NF1, NKX2-6, NPHS2, NR2F2, NSD1, OPHN1, PACS1, PAX6, PEX1, PIGN, PLAA, PLEC, PMM2, PMP22, POGZ, PPP1CB, PTPN11, PUF60, PURA, PYCR2, RET, RYR1, SCN1A, SETBP1, SHANK3, SMARCA2, SMC1A, SON, SOX9, STRC, SYNGAP1, TBCK, TBX3, TBX4, TBXAS1, TCOF1, THRA, TWIST1, UNC80, WDR45, WFS1, WT1, WWOX, ZC4H2, ZNF462

Column: mmc4.xlsx-Sheet1-Unnamed_3
Caption: Supplemental Table S4
Genes (16): APC, APOB, BRCA1, BRCA2, CFTR, COL3A1, FBN1, GLA, MYBPC3, MYL2, NR3C2, RYR1, SCN5A, SDHB, TP53, WT1
